Gene lists read by software from the paper's tables and supplementary files (Rummagene). Names were converted to human gene symbols, whatever the organism studied; row order is not kept.

Genes (1325): A1BG A2M AAK1 ABCG2 ABI3BP ABLIM1 ABRACL ACBD6 ACSL1 ACSL3 ACSL4 ACTA2 ACTG1 ADAR ADCY5 ADI1 ADISSP ADK ADM ADORA2B ADSS2 AFF4 AGPAT1 AGR2 AGRN AHCY AHNAK AHNAK2 AKAP12 AKAP13 ALLC ALOX5AP AMD1 ANAPC11 ANGPT2 ANGPTL4 ANKRD11 ANKRD12 ANKRD33B ANTKMT ANXA2 ANXA5 ANXA7 APH1A APLP2 APOD APOE APP AREG ARF1 ARF5 ARF6 ARFGAP3 ARHGDIB ARID5A ARID5B ARL4A ARL4D ARL6IP5 ARLN ARPC1B ARPC2 ARPC5 ARRB2 ARRDC2 ARRDC3 ASPSCR1 ASS1 ATF3 ATF6B ATL2 ATP13A3 ATP1A1 ATP1A2 ATP2B4 ATP5F1B ATP5F1D ATP5MC1 ATP5MC2 ATP5MC3 ATP5MF ATP5MJ ATP5MK ATP5PD ATP6V1B2 ATP6V1E1 AVPI1 B2M B4GALT1 B4GALT4 BACE2 BAG3 BAMBI BANF1 BAZ1A BBLN BCAM BEST1 BEX3 BGN BHLHE40 BIRC3 BNC2 BNIP3L BOP1 BRI3 BTG1 BTG2 BTG3 BZW1 C11orf96 C11orf98 C18orf32 C19orf33 C1QBP C1R C1orf35 C1orf52 C1orf54 C22orf39 C8orf82 CACYBP CALM1 CALM2 CAMTA1 CAPG CAPN2 CAPZA1 CAV2 CAVIN1 CAVIN3 CBLB CCDC124 CCDC167 CCDC51 CCDC80 CCDC85B CCL2 CCL4 CCL5 CCN1 CCND1 CCND2 CCNG1 CCNI CCNL1 CCT3 CCT4 CD164 CD24 CD37 CD44 CD52 CD69 CD74 CD83 CD93 CD99 CDC25B CDC37 CDC42 CDC42EP4 CDC42SE2 CDC50A CDH1 CDKN1A CDKN1B CEBPB CEBPD CELF2 CEMIP CENPV CENPX CERS2 CFAP36 CFH CFLAR CHCHD10 CHCHD5 CHD1 CHD3 CHIC2 CHLSN CHMP1B CHMP5 CHORDC1 CHPF CIAO2B CIB1 CIRBP CKS1B CKS2 CLDND1 CLEC2A CLEC2B CLEC3B CLIC1 CLIC3 CLTA CLTCL1 CLU CMBL CMC1 CMC2 CMPK1 CNBP CNIH1 CNIH4 CNN2 CNPY3 CNTNAP3B COA3 COA4 COA6 COL18A1 COL1A1 COL1A2 COL3A1 COL4A1 COL4A2 COL5A1 COL5A2 COL6A1 COL6A2 COL9A3 COPA COPE COPZ1 COQ4 COTL1 COX20 COX4I1 COX5A COX5B COX6A1 COX6B1 COX7A1 COX7A2 COX7B COX8A CPLANE1 CPM CPNE1 CRABP1 CRABP2 CREM CRIP1 CRIP2 CRTAP CSDE1 CSNK1E CSNK2B CSRNP1 CST7 CTSA CTSB CTSC CTSD CTSH CTSK CTSL CTSZ CUBN CUEDC2 CUTA CXCL1 CXCL16 CXCL3 CXCL8 CXCR4 CYBA CYBRD1 CYC1 CYP27A1 CYTH1 CYTIP DAP3 DBNDD2 DCN DDA1 DDAH2 DDIT3 DDIT4 DDX24 DEK DEPP1 DESI2 DGCR2 DGCR6L DHRS3 DIRAS2 DKK3 DMAC1 DNAH14 DNAJA1 DNAJA2 DNAJB1 DNAJB9 DNPH1 DNTTIP2 DPM2 DPM3 DPP7 DPYSL3 DSE DST DUSP1 DUSP2 DUSP5 DUT DYNLRB1 DYNLT3 EBPL ECHDC2 ECI2 ECRG4 ECSCR EDF1 EDN1 EDN2 EDNRB EEF1A1 EEF1E1 EEF2 EFEMP1 EFEMP2 EFHD2 EFNA1 EFNB2 EGR1 EHMT2 EIF1 EIF1B EIF2AK2 EIF3D EIF3E EIF3G EIF3H EIF3L EIF4A2 EIF4A3 EIF4B EIF4E EIF5 EIF5B ELF1 ELF3 ELL2 ELOB ELOC ELOVL5 EMP1 EMP2 ENAH ENC1 ENO1 EPAS1 EPHA7 EPHX1 ERGIC1 ERH ERN1 ERP29 ESAM ETFB ETS1 ETS2 EXOSC4 EZR FAAP20 FABP5 FAM107B FAM114A1 FAM162A FAM171B FAM50A FASN FAT1 FAU FBXO32 FBXO9 FCER1G FCGR2A FCGRT FDFT1 FDPS FGFR1OP2 FGL2 FH FHL2 FKBP10 FKBP2 FKBP4 FKBP8 FLOT1 FLT1 FMOD FN1 FN3K FOS FOSB FOXC1 FOXC2 FOXD1 FOXN3 FOXO3 FRZB FSCN1 FSTL1 FTH1 FTL FUOM FXYD5 FYN G0S2 G3BP2 GABARAPL1 GABARAPL2 GABBR1 GABRE GADD45A GADD45B GADD45G GALNT15 GAS1 GBP2 GCC2 GDF15 GFUS GJB2 GJB6 GK GLI4 GLIS2 GLO1 GLUL GMDS GMFG GNA13 GNAI2 GNAS GNB2 GNG11 GNG12 GNG5 GNPAT GNPTAB GOLGA2 GOLGA4 GOLGA8B GOLGB1 GOLM1 GPAA1 GPAT4 GPC6 GPCPD1 GPNMB GPR4 GPRC5A GPRC5C GPS1 GPSM3 GPX4 GRB10 GRHPR GRINA GRN GRPEL1 GSN GSTA4 GSTO1 GSTP1 GUK1 GYPC H1-10 H1-2 H1-3 H1-4 H2AC19 H2AC25 H2AC6 H2AJ H2AZ1 H2BC12 H2BC5 H3-3A H3C10 H4C3 H4C8 HACD3 HBEGF HBP1 HCFC1R1 HCST HDHD5 HEBP1 HEBP2 HERPUD1 HES1 HES4 HIF1A HIF3A HIGD2A HILPDA HINT2 HIPK2 HK1 HLA-A HLA-B HLA-C HLA-DMA HLA-DPA1 HLA-DPB1 HLA-DQA1 HLA-DQB1 HLA-DRA HLA-DRB1 HLA-DRB5 HLA-E HMGB1 HMGB2 HMGCLL1 HMGN1 HMGN3 HMOX1 HNRNPA1 HNRNPD HNRNPDL HNRNPU HOXC10 HPCAL1 HRCT1 HSD17B11 HSP90AA1 HSP90AB1 HSPA1A HSPA1B HSPA5 HSPA6 HSPA8 HSPB1 HSPD1 HSPE1 HSPH1 HTRA1 IARS2 ICAM1 ID1 ID2 ID3 ID4 IDS IER2 IER5 IER5L IFI16 IFI27 IFI35 IFI6 IFIT1 IFIT2 IFIT3 IFITM1 IFITM2 IFITM3 IFNGR2 IFT57 IGF2 IGFBP2 IGFBP3 IGFBP4 IGFBP5 IGFBP6 IGFBP7 IL1R1 IL32 IL33R IL7R ILF2 INSIG1 IP6K2 IRF2BP2 ISCU ISG15 ISG20 ISLR ISOC2 ISYNA1 ITGA10 ITGA5 ITGAX ITGB4 ITGBL1 ITM2B ITM2C IVNS1ABP JAK1 JAM2 JAM3 JOSD1 JPT1 JTB JUN JUNB JUND JUP KAT2A KDM1B KLF10 KLF2 KLF3 KLF4 KLF5 KLF6 KLF9 KLHL22 KLHL24 KMT2E KRT10 KRT16 KRT18 KRTCAP2 KXD1 LAMA5 LAMB2 LAMC1 LAMTOR2 LAPTM4A LAPTM4B LAPTM5 LARP6 LCP1 LDAF1 LDHA LDHB LEPR LEPROT LEPROTL1 LGALS1 LGALS3 LGALS3BP LHFPL2 LHFPL6 LITAF LMAN1 LMBRD1 LMNA LRP2 LRRFIP1 LSM2 LSM3 LSM4 LSM5 LTAP1 LTBP3 LTBP4 LUC7L3 LUZP1 LY6E LYPLAL1 MAFF MAGED1 MAGED2 MAGEF1 MAML2 MANF MAP1LC3A MAP1LC3B MAP2K1 MAP3K8 MAP4 MAPRE2 MARCKSL1 MBNL1 MBOAT2 MBP MCL1 MCRIP1 MDFI MDH2 MDK MDM4 MEA1 MECP2 MEF2C MEST METTL26 METTL5 MFAP2 MFAP5 MGAT1 MGP MGST1 MICU2 MIIP MLST8 MMP14 MMP2 MORF4L1 MPC2 MPG MPHOSPH8 MPLKIP MPP1 MPZL1 MRAS MRC2 MRPL24 MRPL27 MRPL34 MRPL40 MRPL41 MRPL43 MRPL51 MRPL55 MRPL57 MRPS16 MRPS18B MRPS2 MRPS21 MRPS25 MRPS34 MRPS7 MSN MT1A MT1E MT1M MT1X MT2A MTCH1 MTDH MTFP1 MTHFD2 MTSS1 MVB12A MX1 MYH9 MYL6 MYL9 MYO10 MYO1E MYO9B MZT2A MZT2B NAMPT NAV1 NAXE NBN NCLN NDEL1 NDN NDRG1 NDUFA13 NDUFA2 NDUFA3 NDUFA8 NDUFAB1 NDUFAF3 NDUFAF8 NDUFB1 NDUFB2 NDUFB3 NDUFB4 NDUFB6 NDUFB9 NDUFS2 NDUFS5 NDUFS6 NDUFS8 NDUFV3 NEBL NECAB1 NECTIN2 NEDD9 NELFE NENF NEO1 NET1 NEU1 NFKB1 NFKBIA NFKBIL1 NFKBIZ NHERF2 NHP2 NID1 NID2 NINJ1 NIT2 NME1 NME2 NME4 NNMT NOL7 NPC2 NPDC1 NPW NQO1 NR2F2 NR4A1 NRM NRN1 NRP1 NRP2 NSMF NT5C NTRK2 NUAK1 NUAK2 NUBP2 NUCKS1 NUPR1 NXPH4 OAS1 OAS3 OAZ1 OGA OGN OLFML2A OLFML2B OSER1 OSTF1 OXLD1 P4HB PABPC1 PACSIN2 PAFAH1B3 PAK1 PAM16 PAQR5 PARK7 PARP1 PARP10 PARP8 PARVB PAXX PCBD1 PCBP1 PCBP2 PCM1 PCNX4 PCOLCE PCSK1N PDCD5 PDE4B PDGFRL PDIA3 PDIA6 PDK4 PDLIM1 PDLIM5 PDLIM7 PDS5A PEBP1 PECAM1 PELI1 PERP PEX39 PFDN5 PFKFB3 PFN1 PFN2 PGAM1 PGK1 PGLS PGRMC1 PHACTR2 PHB1 PHF20 PHF3 PHLDA1 PHLDA2 PHLDA3 PHPT1 PI3 PIAS1 PICALM PIK3R1 PIM1 PIM3 PIN4 PJA2 PKDCC PKIG PKM PKP2 PLAUR PLEC PLIN2 PLOD2 PLPP1 PLPP3 PLS3 PLVAP PMP22 PMVK PNISR PNKD PNP PNPLA8 PNRC1 PNRC2 PODXL PODXL2 POLR1D POLR2J POLR2L POSTN POU6F2 PPFIBP1 PPIB PPIC PPM1D PPP1R10 PPP1R14A PPP1R15A PPP1R16A PPP1R2 PPP2R1A PPP2R2A PPP2R5A PPP2R5C PPP3CC PPTC7 PRAP1 PRC1 PRDM6 PRDX1 PRDX4 PRELID1 PRELP PROCR PRPF38B PRR3 PRRX1 PSAP PSMB5 PSMB7 PSMB8 PSMB9 PSMD4 PSMD7 PSME2 PSMG4 PTEN PTGDR PTGDS PTGES PTGES2 PTMS PTN PTOV1 PTP4A1 PTP4A2 PTPA PTPN1 PTPRC PTPRCAP PTPRE PTRHD1 PUF60 PXMP2 PYCR1 RAB11FIP1 RAB27B RAB4A RAB8A RAB8B RABGGTB RAC1 RAC2 RAC3 RAD21 RAMP2 RANBP1 RANBP2 RAP1A RAPGEF3 RARRES2 RASSF5 RBCK1 RBM39 RBP1 RBP7 RBPJ RCN1 REEP3 REL RELB RETREG1 REX1BD REXO2 RFTN1 RFXANK RGCC RGS1 RGS10 RGS16 RGS5 RHOA RHOB RHOC RHOD RHOG RHOH RIC3 RIGI RILPL2 RNASE1 RNASET2 RNF144B RNF145 RNF187 RNMT RNPEP ROMO1 RORA RPP21 RPP25L RRAD RSBN1 RSRP1 RUSC1 RWDD1 S100A10 S100A13 S100A16 S100A4 S100A6 SAMSN1 SARAF SAT1 SAT2 SBDS SBSPON SCAMP3 SCAND1 SCARB1 SCARF2 SCCPDH SDC2 SDC4 SDCBP SDHC SEC14L1 SEC31A SEC61B SEC62 SECISBP2 SELENBP1 SELENOH SELENOK SELENOT SEMA3B SEMA3C SERBP1 SERINC1 SERPINA3 SERPINB9 SERPINE1 SERPINF1 SERPING1 SERPINH1 SESN1 SF3B4 SFRP2 SFRP4 SH3BGRL3 SH3BP5 SH3GL2 SH3GLB1 SH3GLB2 SH3KBP1 SHARPIN SHISA5 SHMT2 SIGIRR SIX1 SKIL SLC1A3 SLC22A1 SLC25A1 SLC25A27 SLC25A3 SLC25A37 SLC25A39 SLC25A5 SLC25A6 SLC29A1 SLC35B2 SLC38A1 SLC39A1 SLC39A14 SLC39A4 SLC39A7 SLC6A6 SLIRP SLPI SMAP2 SMARCA5 SMCHD1 SMIM14 SMIM29 SMIM3 SMIM7 SMS SNAP29 SNAPIN SNF8 SNRPC SNRPD1 SNRPE SNRPN SNU13 SNX3 SNX9 SOCS2 SOCS3 SOD2 SOX17 SOX4 SP100 SPAG7 SPARCL1 SPATA20 SPCS3 SPEN SPINT2 SPP1 SPRY1 SQSTM1 SRGN SRP9 SRRM1 SRSF10 SRSF2 SRSF3 SRSF4 SSB SSNA1 SSR1 SSR2 ST13 ST3GAL1 STAT1 STC1 STK17A STK17B STK38 STK4 STOM STOML2 STX12 STXBP6 SUGP2 SUMO2 SURF1 SYBU SYF2 SYNGR1 SYTL3 SZRD1 TAF1D TAF7 TAGLN TAGLN2 TAMALIN TATDN1 TBC1D2 TCEAL2 TCEAL9 TCF25 TCP1 TERF2IP TFPI2 TFRC TGFB1 TGFBI TGOLN2 THAP2 THAP7 THBD THBS1 THRAP3 THSD4 TIMM17A TIMM8B TIMP1 TIMP2 TIMP3 TIPRL TJP1 TKT TMBIM4 TMCO1 TMED3 TMED5 TMEM141 TMEM147 TMEM14A TMEM14B TMEM14C TMEM160 TMEM161A TMEM167A TMEM205 TMEM258 TMEM50A TMEM59 TMEM9 TMEM91 TMOD3 TMSB10 TMSB4X TNC TNFAIP8 TNFRSF11B TNFRSF14 TNFRSF1A TNFRSF1B TNIP1 TNNC1 TNNT1 TNNT2 TNS1 TNXB TOB1 TOM1 TOMM20 TOMM5 TOMM7 TP53I13 TPI1 TPM1 TPSAB1 TPSB2 TPT1 TRAF5 TRAP1 TRIM47 TRIP10 TRIP6 TSC22D1 TSC22D3 TSEN15 TSEN34 TSPAN14 TSPAN3 TSPAN4 TSPO TSPYL2 TUBA1B TUBA1C TUBB TUFM TXNL4A TYROBP U2AF1 UBB UBC UBE2B UBE2D3 UBE2H UBE2J1 UBE2L6 UBL5 UBXN1 UCK2 UFC1 UGCG UGDH UPP1 UQCC2 UQCC3 UQCRQ UROD USE1 USP18 USP47 USP53 VAMP3 VARS1 VCAN VGLL4 VIM VPS28 VPS37B VPS72 WASF2 WDR1 WDR6 WDR83OS WIPF1 WNT6 WSB1 WTAP WWTR1 XAF1 XBP1 YBX1 YBX3 YIF1A YIPF3 YPEL2 YPEL3 YTHDC1 YWHAH ZBTB16 ZC3H12A ZDHHC3 ZEB1 ZEB2 ZFAND2A ZFAND5 ZFC3H1 ZFP36 ZFP36L1 ZFTRAF1 ZIC2 ZNF10 ZNF267 ZNF292 ZNF428 ZNF580 ZNF738
Column: 12967_2026_8068_MOESM2_ESM.xlsx-Table_S9-gene

Paper: PMC13088525
